Gene lists read by software from the paper's tables and supplementary files (Rummagene). Names were converted to human gene symbols, whatever the organism studied; row order is not kept.

Genes (6): CECR2 DSP HLA-DQB1 MRPS21 RPRD2 SMYD4
Column: fgene-12-696562.nxml--Gene
Caption: for six (rs12758270, rs28763967, rs11062, rs3818978, rs580060, and rs1296748) of the nine identified RNAm-SNPs (**Table 3**)  pQTL signals for the SCAD-associated RNA modification SNPsADAMTS4DDCB2MCCL20CRISP3ECM1TSHBADAMTS15PRKAA1BIRC5CCL21CBX5GZMHMST1IL17DLCORLPGK1RASA1RBM39SIGLEC1CCL14EEF1B2FABP3NMT1GNLYGZMAIL4PPIEGP6FLT3SIGLEC14SKP1TFF3TNFAIP6UBE2L3CST7RARRES1CCL2CXCL16DKK1HBEGFEGF

Genes (42): ADAMTS15 ADAMTS4 B2M BIRC5 CBX5 CCL14 CCL2 CCL20 CCL21 CRISP3 CST7 CXCL16 DDC DKK1 ECM1 EEF1B2 EGF FABP3 FLT3 GNLY GP6 GZMA GZMH HBEGF IL17D IL4 LCORL MST1 NMT1 PGK1 PPIE PRKAA1 RARRES1 RASA1 RBM39 SIGLEC1 SIGLEC14 SKP1 TFF3 TNFAIP6 TSHB UBE2L3
Column: fgene-12-696562.nxml--Coding_gene

Paper: PMC8283668
